Paper: PMC6996918
Gene lists read by software from the paper's tables and supplementary files (Rummagene). Names were converted to human gene symbols, whatever the organism studied; row order is not kept.

Column: oncotarget-11-462-s003.xlsx-Supplementary_Dataset_1-Unnamed_1
Caption: (1,418/100,852) map to consensus splice sites (716 in acceptor G, 702 in donor AG) (**Supplementary Dataset 2**)
Genes (139): CDKN1B SH2B3 NOTCH2 BRCA1 CBLC SPEN KEAP1 RNF43 ELL DDX10 POLE SLC34A2 PTPRT TSC2 CDKN2A ATP2B3 VHL MLH1 BAP1 KAT6B ETV6 SMAD2 FOXO3 RAD21 XPC LRIG3 ERCC5 BRCA2 TET2 ATR FOXO1 BRIP1 CDH1 PTPN13 PBRM1 BMPR1A PPARG ASXL1 RANBP2 GRIN2A CHEK2 TYW1 RAD51B ARHGEF12 CDK12 SETD2 SLC25A1 BCL9L PTK6 TNFAIP3 TCF3 ZFHX3 CLTCL1 PMS2 PML CAMTA1 NCOR1 DAXX EPAS1 APOBEC3B NBN NCOR2 ERCC3 WRN MSH6 FANCA PHF6 FHIT ERCC4 CBLB FAT4 MED12 CBFA2T3 PTPRB ARID1B PER1 LRP1B KDM6A CIC MRTFA TGFBR2 DICER1 MUTYH CARS1 ATM ARNT ERBB4 TP53 TP63 PRF1 WIF1 FAT1 AXIN1 KMT2D MAP3K13 RUNX1T1 CBL NRG1 NTRK1 FES SDHB EIF3E AXIN2 DNMT3A POT1 ATRX BIRC3 EXT2 MYH9 BCOR BCORL1 KLF6 PTPRK KMT2C KNL1 RSPO2 NAB2 TERT RB1 CD274 ARID1A PTCH1 RECQL4 SUFU PPP2R1A PRDM1 CREBBP PALB2 DNM2 ETNK1 BLM APC NF1 CDH11 LEF1 LZTR1 NOTCH1 EP300 ARID2

Column: oncotarget-11-462-s004.xlsx-ASE_SNPs-Unnamed_6
Genes (117): CCNI PGGHG DLC1 FKBP5 EIF3B TP53BP2 INTS1 HLA-DRB1 C20orf96 LRP1 GRSF1 LRP8 PDCD5 CAPRIN1 COG1 CD68 MAT2B NOC2L NT5DC2 TCTN2 R3HDM4 CRACR2B CTTN EHMT1 ZNF410 C6orf89 CNTROB FAM114A1 SELENOF HLA-DRA GATAD1 ZNF446 FNBP1 SLC43A3 TRIM5 TGFBI GMPR2 TCN2 PGAP3 WDR33 SNX19 ZFAND5 INPP5E DDX27 TRUB1 HLA-F NDUFV3 DLST NIN ARHGAP29 MRPS22 ARFGAP3 NUP133 TATDN3 NUDT1 MSRB2 TBC1D2 WDSUB1 CTSL NID2 NAA50 HLA-DPB1 INPP4B SFTA2 MRC2 RABEP1 MICA LPCAT1 HLA-B SCNN1B ATF1 MUCL1 IGFN1 TELO2 ATP1B1 PEX16 TUBB6 APIP OBSL1 CRB3 NCAPD3 PLOD3 FAM3B CAPN2 SEMA4B MBTPS1 UBXN11 CCNB1IP1 P4HA2 EFS CD63 PLEKHH1 NAAA CD33 ZNF777 PTGS1 TARBP1 PROM1 COL16A1 MRPL43 TNIP1 HELQ SHKBP1 ECE1 CAD EPHX2 ATP2B4 CEP68 LIG3 TBCCD1 HLA-C PLD2 CDC16 OSER1 JMJD8 DHRS4L2 MED17
